Paper: PMC5663984
Gene lists read by software from the paper's tables and supplementary files (Rummagene). Names were converted to human gene symbols, whatever the organism studied; row order is not kept.

Column: sph006172397st3.docx-0-Marker
Genes (5): CD163, CD80, CD86, MRC1, TLR2

Column: mSphere.00475-17.nxml--Marker_s
Caption: levels of several markers varied with infection state (Fig. 1 and column β in **Table 2**)  Test for trend of association of infection state with sputum macrophage marker expressionaCD36CD64CD80CD86CD163CD206LDLRTLR2TLR4
Genes (5): CD163, CD36, FCGR1A, LDLR, MRC1

Column: mSphere.00475-17.nxml--Marker
Genes (9): CD163, CD36, CD80, CD86, FCGR1A, LDLR, MRC1, TLR2, TLR4
